Paper: PMC10603107
Gene lists read by software from the paper's tables and supplementary files (Rummagene). Names were converted to human gene symbols, whatever the organism studied; row order is not kept.

Column: 41598_2023_Article_44050.nxml--Exo-protein
Caption: evaluate the diagnostic power of the FT/HGSOC exo-protein biomarkers. Based on our previous publications, exo-FOLR**1**  Statistical analysis for each exo-protein biomarker including the most sensitive linear marker combination of IGSF8 and ITGA5 on the ExoProfile chipIGSF8ITGA2MYOFACSL4ITGB3ITGA5FOLR1Linear combination of IGSF8 & ITGA5
Genes (7): ITGA5, ITGA2, FOLR1, ITGB3, ACSL4, MYOF, IGSF8
